Paper: PMC12546721
Gene lists read by software from the paper's tables and supplementary files (Rummagene). Names were converted to human gene symbols, whatever the organism studied; row order is not kept.

Column: 41598_2025_20827_MOESM1_ESM.xlsx-Supplementary_Table-1-Unnamed_12
Genes (1512): A3GALT2, AAR2, ABCA1, ABCA4, ABCC1, ABHD17C, ABI3BP, ABLIM1, ABR, ACOT7, ACOX3, ACSF2, ACSL1, ACSM1, ACSS2, ACTB, ACTRT2, ACVR1, ADAM32, ADAMTS14, ADAMTS16, ADAMTSL1, ADAP1, ADARB1, ADCY7, ADCY9, ADGRA3, ADGRB2, ADGRE5, ADGRG1, ADGRL2, ADGRV1, ADK, ADPRH, ADRA1A, ADSS2, AFAP1, AFAP1L2, AFF1, AGAP1, AGL, AGO2, AGPAT2, AGRN, AHCYL1, AHNAK, AJAP1, AK7, AKAP10, AKAP12, AKAP13, AKAP9, AKR7L, ALCAM, ALDH3A1, ALDH3B1, ALDH3B2, ALK, ALKAL2, ALOXE3, AMBP, AMPD3, AMZ1, ANAPC16, ANGEL2, ANK3, ANKRD11, ANKRD22, ANKRD23, ANKRD34C, ANKRD44, ANKRD55, ANO4, ANO6, ANP32A, ANXA6, AOPEP, AOX1, AP3D1, AP4S1, AQP5, ARAP1, ARFGAP3, ARHGAP10, ARHGAP15, ARHGAP18, ARHGAP25, ARHGAP26, ARHGAP31, ARHGAP32, ARHGEF28, ARHGEF3, ARHGEF37, ARHGEF7, ARID1B, ARID4B, ARID5B, ARL15, ARL5C, ARMC9, ARMH1, ARRDC5, ARSB, ARTN, ASAP1, ASAP2, ASB2, ASGR1, ASIC2, ASS1, ATG10, ATG16L2, ATG4C, ATG5, ATM, ATP10D, ATP11A, ATP1A1, ATP2C1, ATP5PF, ATP6V1C2, ATP8B1, ATXN1, ATXN10, ATXN7L1, AVL9, AZU1, B3GAT1, B3GNT7, B4GALNT4, B4GALT5, BABAM1, BABAM2, BAG2, BAIAP2, BARD1, BATF, BBS9, BBX, BCAR3, BCAT1, BCL2, BCL2L1, BCO1, BCR, BDKRB2, BHLHA9, BHLHE41, BICD1, BIN2, BLTP1, BMP6, BOLA2, BORCS5, BRCA1, BRD10, BRD4, BRINP2, BTBD9, BTRC, C10orf105, C11orf86, C2, C2CD3, C2orf42, C3, C6orf132, CABLES1, CACNA1A, CACNA1D, CACNA1G, CACNA2D2, CACNA2D3, CACNG3, CACUL1, CALCRL, CALHM4, CAMK1, CAMK1D, CAMK2G, CAPG, CARD10, CARD9, CARS2, CASP14, CASP2, CAST, CASZ1, CAV2, CBLC, CBLN4, CBR4, CBX1, CCDC12, CCDC13, CCDC138, CCDC146, CCDC57, CCL11, CCL28, CCM2, CCN6, CCNG2, CCNY, CCRL2, CD248, CD34, CD55, CD58, CD81, CD9, CDC20B, CDC42SE2, CDCP2, CDH18, CDH23, CDHR1, CDIN1, CDK13, CDK15, CDK19, CDK5RAP2, CDKAL1, CDR2, CDR2L, CELF2, CELF5, CELSR1, CEP128, CEP78, CEP83, CERS6, CFAP299, CFAP46, CFB, CGNL1, CHD3, CHGA, CHLSN, CHN1, CHST11, CHST8, CHSY1, CIT, CKAP4, CLASP1, CLDN10, CLDN19, CLDN3, CLDN9, CLEC16A, CLEC6A, CLMN, CLN6, CLPB, CLU, CMA1, CMBL, CMIP, CMTM3, CMTM7, CNDP2, CNOT6, CNTN4, COL16A1, COL18A1, COL23A1, COL27A1, COL3A1, COL4A3, COLGALT2, COMMD1, COPS7A, CORIN, CORO1C, CORO2A, CORO7-PAM16, COXFA4L2, CP, CPA6, CPEB1, CPEB4, CPNE5, CPQ, CPSF4L, CRACD, CRADD, CRIP2, CRLF3, CRTC1, CRYAB, CRYL1, CRYM, CSDE1, CSF1, CSRP1, CTCFL, CTDP1, CTDSPL, CTSB, CUEDC1, CUL1, CYP26A1, CYS1, CYTH3, DAB1, DAD1, DAGLB, DAPP1, DARS1, DCAF13, DCAF8, DCLK2, DCXR, DDAH1, DDAH2, DDR1, DDX47, DEFB1, DEGS1, DEGS2, DENND2B, DENND2D, DENND3, DENND5A, DENND5B, DEPTOR, DGKH, DGKZ, DHCR24, DHX16, DHX57, DIPK1A, DISP1, DISP3, DLG5, DLGAP1, DLGAP2, DLGAP4, DMRTA2, DNAH10, DNAH12, DNAH17, DNAH5, DNAJC11, DNAJC15, DNAJC17, DNAJC28, DNM2, DNMT3A, DOCK4, DOK5, DPP6, DRC1, DRC10, DSC3, DSCAM, DST, DTNBP1, DUOX2, DYM, DYNC1H1, DYRK1A, DYSF, EBF3, ECE1, ECHDC1, ECT2L, EDF1, EDIL3, EEF1A2, EEFSEC, EEIG1, EFCC1, EFR3A, EGFR, EGR2, EIF2AK4, EIF2S2, EIF3G, EIF3H, EIF3M, EIF5A2, EIPR1, ELF1, ELF3, ELK3, ELMO1, ELOA, ELP4, EMC8, EMILIN2, EML6, ENOSF1, ENPP2, ENTREP1, EPB41L5, EPHA10, EPN2, EPS15L1, ERBB2, ERCC6L2, ERG, ERGIC1, ESAM, ESR1, ESR2, ESYT2, ETV1, ETV4, ETV6, EXOC6B, EXT1, EZR, F10, F2RL3, F7, FADD, FADS2, FAM107B, FAM110B, FAM13A, FAM13C, FAM168B, FAM174A, FAM181A, FAM186A, FAM193A, FAM53A, FAM53B, FAM81A, FAN1, FANCC, FAR2, FARP1, FBLN1, FBN1, FBN3, FBXL20, FBXO16, FBXO7, FDX1, FGF14, FGFR2, FHAD1, FHIP1A, FIGNL1, FKBP14, FKBP6, FLNB, FLOT1, FMN1, FMNL2, FN1, FNBP1, FNDC3B, FOXA1, FOXE1, FOXJ3, FOXK1, FOXN3, FOXO1, FOXP1, FRMD4A, FRZB, FSIP1, FSTL4, FTCDNL1, FTO, FURIN, FYN, G6PC3, GAB2, GAK, GAL3ST2, GAL3ST4, GALM, GALNT15, GALNT2, GALNT9, GALR3, GATAD2A, GBE1, GCLC, GCNT2, GCOM1, GDAP1L1, GFI1, GFOD1, GFPT1, GFRA4, GGT1, GJB7, GJC2, GLCCI1, GLI2, GLYCTK, GMDS, GMPPA, GNAS, GNB1L, GNE, GNG12, GNPDA2, GOLM2, GPAT4, GPCPD1, GPD2, GPR137B, GPRIN1, GPX5, GRAMD2B, GRAMD4, GREP1, GRIK3, GRK3, GRK5, GRM4, GRWD1, GRXCR1, GRXCR2, GSAP, GSN, GSTP1, GTF2IRD1, GTF3C1, HDAC4, HDLBP, HEBP2, HECTD1, HEG1, HEMK1, HERC1, HIBADH, HID1, HIF1A, HIGD1A, HIPK1, HIPK2, HIVEP2, HIVEP3, HLA-B, HMGXB3, HMX2, HMX3, HORMAD2, HOXB3, HOXB8, HPCAL1, HPSE2, HRH2, HRNR, HROB, HS6ST1, HSDL1, HSP90AA1, HSPA12B, HSPB2, HTR1B, HYCC1, IDH2, IDUA, IFNGR1, IFNLR1, IFT81, IGDCC4, IGF1, IGF2R, IGFBP7, IGFL4, IGFN1, IGSF21, IGSF9, IGSF9B, IHO1, IKZF2, IL20RA, IL20RB, IL23R, IL40, ILRUN, IMPA2, INAVA, INPP4B, INPP5A, INPP5J, INSR, INTS1, INTS10, INTS3, INTS9, IPCEF1, IQCE, IQGAP1, IQSEC1, IRAK3, IREB2, IRF2, ISL2, ITGA1, ITGA3, ITGA6, ITGB2, ITIH2, ITPA, ITPK1, ITPR1, ITPR3, ITSN2, IVNS1ABP, JAZF1, JUP, KALRN, KANK1, KANSL1, KANSL3, KCMF1, KCNA5, KCNAB2, KCNC1, KCNC2, KCND3, KCNH3, KCNJ6, KCNK9, KCNQ3, KCNV1, KCTD1, KDM2A, KDM2B, KDM5A, KHDC1, KIAA0319, KIAA0319L, KIAA0930, KIAA1217, KIAA1549, KIAA1671, KIF26B, KIF5C, KIF6, KLB, KLC1, KLF13, KLF4, KLF5, KLF6, KLHDC7B, KLHDC8A, KLHL2, KLK11, KMT2A, KNL1, KPLCE, KPNA1, KPRP, KREMEN1, KRT8, KRTAP2-4, KRTCAP3, KYAT1, KYAT3, KYNU, LAMA3, LAMA4, LAMC1, LAMC2, LANCL2, LAP3, LARP1B, LATS1, LATS2, LBX2, LCE1A, LCE6A, LCN2, LEPR, LFNG, LGI2, LHFPL3, LHFPL6, LHX1, LHX9, LILRA2, LIMS2, LINS1, LIPA, LLGL2, LMBR1, LMF1, LMNA, LMX1A, LONRF2, LPAR1, LPGAT1, LPIN2, LPP, LRBA, LRCH1, LRCH3, LRIG2, LRP1, LRP5, LRRC1, LRRC72, LTA4H, LTB4R, LTBP2, LTBR, LUC7L, LY86, LYPD6B, LZTS3, MACC1, MAD1L1, MAGI1, MAGI2, MAML2, MAN1A1, MANBAL, MAP1LC3B2, MAP3K13, MAP3K20, MAP3K9, MAP4K4, MAPKAP1, MAPRE2, MARCHF3, MAST2, MAST3, MATCAP1, MAX, MB21D2, MBNL2, MBOAT1, MBTPS1, MCC, MCF2L, MCM10, MDN1, MED12L, MED26, MED27, MEGF6, MEGF8, MEIS2, MELTF, MEOX1, MESP2, METTL16, MFGE8, MFHAS1, MFRP, MFSD2B, MFSD6L, MGAT4A, MGAT5, MGLL, MICAL2, MICU2, MINK1, MIOS, MIPEP, MIPOL1, MISP, MKLN1, MKNK2, MKX, MLXIP, MMACHC, MN1, MNAT1, MOB2, MOGAT3, MOK, MOV10L1, MPND, MPPED1, MPRIP, MPZL1, MRPL41, MRPS10, MRTFA, MSH2, MSI2, MSRA, MT1A, MTA1, MTA2, MTAP, MTCL2, MTFR1, MTHFS, MTMR3, MTO1, MTRFR, MTSS1, MTURN, MTUS2, MUC16, MUC20, MUC22, MUC4, MUC5B, MUSK, MVK, MXD4, MYADM, MYCBP2, MYCBPAP, MYLK, MYO10, MYO15B, MYO1C, MYO3B, MYOF, MYRF, MYT1L, MYZAP, NAA16, NAB1, NADK, NALCN, NBPF10, NCBP3, NCEH1, NCKAP1, NCKAP5, NCOA2, NCOA7, NCOR2, NDST1, NDUFC2-KCTD14, NDUFV2, NEBL, NECTIN4, NEDD4L, NEDD9, NEK10, NEK11, NELL2, NEMP2, NFATC3, NFIA, NFIB, NFIC, NFKBIZ, NFU1, NFX1, NFYC, NHERF1, NHSL3, NIBAN1, NID2, NISCH, NIT2, NKX3-2, NLRX1, NMBR, NOB1, NOCT, NOL4L, NOP58, NPAS2, NPRL3, NR2C1, NRG1, NRIP3, NRP1, NRP2, NRXN1, NSD2, NSUN3, NT5C, NTN1, NTPCR, NUAK2, NUCKS1, NUP43, NUP93, NUP98, NXN, NXNL1, NXPE3, OAZ1, OCLN, OGDHL, OLA1, OLFML2A, OPCML, OPRM1, OR10A3, OR1L3, OR1N1, OR4K2, OSBPL2, OSBPL3, OTOF, OTP, OTUD4, OTX1, OXA1L, OXSR1, P3H1, P4HA1, PAK6, PALMD, PANX1, PAPLN, PARD3, PAWR, PAX6, PAX9, PCARE, PCCA, PCDHGA1, PCNX4, PCP4, PCSK6, PCSK7, PCTP, PDE4D, PDE9A, PDILT, PDLIM2, PDLIM5, PDRG1, PDSS1, PEA15, PELI1, PEX14, PEX39, PFKFB3, PFKP, PGGHG, PGLYRP4, PGM5, PGS1, PHACTR4, PHC2, PHF14, PHF3, PHLDB1, PHLPP2, PHOX2A, PIAS1, PIGC, PIK3C2B, PIK3C2G, PIK3R2, PIK3R3, PIP5K1B, PITPNC1, PITX2, PIWIL1, PIWIL4, PKNOX1, PKP4, PLA2G4A, PLA2G4B, PLAC8, PLBD1, PLCD3, PLCG2, PLEKHA8, PLEKHM1, PLEKHM3, PLLP, PLXNB1, PLXNB2, PM20D2, PMP22, POC1B, POLD3, POLI, POLK, POLM, POR, PPARGC1B, PPCS, PPFIBP1, PPIP5K2, PPL, PPM1G, PPM1H, PPP1R12B, PPP6C, PRAG1, PRDM11, PRDM15, PRDM2, PRDM6, PRIMA1, PRKACB, PRKAR1A, PRKAR2A, PRKCB, PRKCE, PRKCZ, PRKG1, PRMT7, PROSER3, PRPF6, PRR3, PRR5L, PRRX2, PRSS12, PRSS23, PRTG, PSMB2, PSME1, PSORS1C1, PSPH, PTAFR, PTCH1, PTCRA, PTDSS2, PTGER1, PTGER2, PTPN14, PTPRF, PTPRJ, PTPRN2, PTPRU, PTTG1IP, PUM1, PVR, PWWP2B, PWWP3A, QPCT, QTGAL, RAB11FIP2, RAB11FIP3, RAB20, RAB28, RAB2A, RAB31, RAB3A, RAB3B, RABIF, RAD21, RAD51B, RALGAPA1, RAP1GAP2, RAPGEF3, RAPGEFL1, RAPSN, RARB, RASA4B, RASEF, RASL11A, RASSF5, RBCK1, RBFOX2, RBFOX3, RBKS, RBM14, RBM33, RBM47, RBMS2, RBPMS, RCAN1, RDH5, RERE, REST, RETSAT, RFC3, RFT1, RFTN1, RFX1, RGCC, RGL1, RGMB, RGS12, RGS7, RHEX, RHOBTB3, RHPN2, RIMBP2, RINL, RINT1, RIPOR3, RITA1, RNF114, RNF144B, RNF41, RNGTT, RNH1, ROBO1, RPA2, RPS6KA2, RRP15, RSBN1, RSL1D1, RTN4, RUFY1, RUNX1, RUNX2, RUNX3, RYK, S100A13, SARM1, SART3, SATB1, SAXO5, SAXO6, SBSPON, SCD5, SCHIP1, SCN8A, SCNN1A, SCNN1D, SCO2, SCRN1, SDC1, SDC2, SDK1, SEC14L1, SEC16B, SELPLG, SEMA3C, SEMA3F, SEMA4B, SEMA4D, SEMA6A, SEMA6C, SENP3, SEPTIN2, SEPTIN7, SEPTIN8, SEPTIN9, SERP2, SERPINA11, SESTD1, SEZ6L, SF3B2, SFXN5, SGMS1, SGPL1, SGSM3, SH2D3A, SH3BP2, SH3BP4, SH3D19, SH3GL1, SH3PXD2A, SH3RF1, SHANK2, SHB, SHH, SHOC2, SHROOM3, SIAH1, SIK3, SINHCAF, SIPA1, SIPA1L1, SIPA1L3, SIRAL2, SKAP1, SKIC3, SLC12A4, SLC12A6, SLC12A8, SLC15A2, SLC15A3, SLC16A5, SLC22A23, SLC24A3, SLC24A4, SLC25A18, SLC25A26, SLC25A46, SLC28A1, SLC28A3, SLC2A1, SLC2A4RG, SLC2A5, SLC2A9, SLC30A3, SLC30A6, SLC34A2, SLC35A3, SLC35B3, SLC35E2B, SLC35F6, SLC36A1, SLC40A1, SLC43A2, SLC44A2, SLC44A4, SLC45A4, SLC47A2, SLC48A1, SLC4A11, SLC4A7, SLC51A, SLC52A3, SLC7A7, SLC8B1, SLC9A1, SLC9A3, SLC9A9, SMAD3, SMAD6, SMARCA4, SMARCC1, SMG9, SMIM22, SMOX, SMPD3, SMTNL2, SMYD4, SNAPC3, SND1, SNRPN, SNX24, SNX27, SNX29, SNX30, SNX6, SNX8, SOAT2, SOBP, SORBS1, SORBS2, SORBS3, SORL1, SOS1, SOST, SOX13, SOX17, SPAG17, SPARCL1, SPATA13, SPDEF, SPDL1, SPEN, SPG7, SPHK2, SPIDR, SPNS2, SPOCK1, SPON1, SPON2, SPRR2G, SPSB1, SPTBN2, SPTBN5, SQLE, SRGAP3, SSBP3, SSH2, ST3GAL4, ST6GAL2, ST6GALNAC4, STAC2, STAG1, STAMBPL1, STARD13, STARD3NL, STAT5B, STIM1, STIMATE-MUSTN1, STK24, STK3, STK39, STK40, STOM, STPG1, STPG4, STX16, STX2, SUFU, SUGP2, SULF1, SULT2B1, SUMO1, SUN1, SV2A, SV2C, SWAP70, SYMPK, SYNDIG1L, SYNE2, SYNE3, SYNPO, SYTL2, SYTL3, TACR3, TAFA5, TANC1, TANGO6, TANK, TAOK1, TAP2, TAPBPL, TASOR2, TASP1, TBC1D1, TBC1D2, TBC1D22A, TBC1D24, TBC1D32, TBC1D4, TBC1D8, TBC1D9B, TBCD, TBX15, TBX5, TCAF1, TCEA1, TCF12, TCF4, TCHH, TCL1A, TCP11, TDRD1, TEAD1, TENM3, TERF1, TEX14, TEX264, TEX36, TG, TGOLN2, THADA, THAP3, THRAP3, THRB, TIAL1, TIAM2, TICAM1, TJP3, TK1, TLDC2, TLE2, TLR1, TLX2, TM9SF2, TMC3, TMCC1, TMEM114, TMEM131L, TMEM181, TMEM230, TMEM259, TMEM54, TMEM63A, TMEM8B, TMEM92, TMEM95, TMOD1, TNFRSF17, TNFRSF19, TNFSF10, TNFSF11, TNFSF13B, TNIP2, TNKS2, TNNI3, TNR, TNS4, TNXB, TOB2, TOLLIP, TOM1, TOP6BL, TP63, TP73, TPCN1, TPD52, TPK1, TPM4, TPP2, TRAF2, TRAK1, TRAPPC9, TREML4, TRERF1, TRH, TRIM10, TRIM16, TRIM2, TRIM26, TRIM29, TRIM36, TRIM37, TRIO, TRPM4, TSEN2, TSPAN1, TSPAN14, TSPAN18, TTC17, TTC21B, TTC28, TTC3, TTC7A, TTI1, TTLL7, TTYH3, TUBGCP3, TVP23C-CDRT4, TWNK, TXNRD1, UBE2H, UBE2L6, UBE4B, UBIAD1, UBXN1, UFSP1, UGGT2, UGP2, UGT1A8, UMAD1, UNC13A, UNC5A, UNC79, UPB1, UPF3A, USHBP1, USP13, USP29, USP31, USP54, UTRN, VASH2, VAV1, VCF1, VCL, VDAC1, VGLL4, VILL, VN1R4, VPS13A, VPS13B, VPS16, VPS41, VRK1, VSTM2A, VTA1, VTI1A, VWA3A, VWCE, VWF, WASF3, WDFY2, WDPCP, WDR20, WDR24, WDR35, WDR37, WDR64, WDR7, WDR70, WDR91, WNT7A, WNT9A, WSCD2, WT1, WWC2, WWOX, XAB2, XKR4, XXYLT1, XYLT1, YEATS2, YPEL2, YY1AP1, ZBTB35, ZBTB38, ZBTB4, ZBTB40, ZBTB46, ZC3H11D, ZC3H12D, ZC3H4, ZC3HAV1, ZCCHC14, ZCCHC2, ZDHHC19, ZDHHC7, ZFAT, ZFC3H1, ZFHX3, ZFYVE28, ZHX2, ZMAT5, ZMIZ1, ZMYM4, ZNF148, ZNF250, ZNF280D, ZNF282, ZNF397, ZNF431, ZNF507, ZNF532, ZNF536, ZNF574, ZNF593, ZNF704, ZNF710, ZNF713, ZNF764, ZNF766, ZNF774, ZNRF2, ZSCAN1, ZSCAN25, ZXDC

Column: 41598_2025_20827_MOESM1_ESM.xlsx-Supplementary_Table-2-Unnamed_1
Genes (101): ACVR1, ALK, ANKRD11, ARHGAP26, ARHGEF28, ARID1B, ARID4B, ARID5B, ATM, ATP1A1, BARD1, BCL2, BCR, BRCA1, BRD4, CACNA1D, CD58, DNM2, DNMT3A, ECT2L, EGFR, ELF3, ERBB2, ERG, ESR1, ETV1, ETV4, ETV6, EXT1, FANCC, FGF14, FGFR2, FOXA1, FOXO1, FOXP1, FURIN, FYN, GAB2, GNAS, HDAC4, HIF1A, HLA-B, HSP90AA1, IDH2, IFNGR1, IGF1, INPP4B, INSR, IQGAP1, IRF2, KDM5A, KLF4, KLF5, KMT2A, LATS1, LATS2, LMNA, LRP5, MAP3K13, MAP4K4, MAX, MN1, MSH2, MSI2, MTAP, NADK, NHERF1, NRG1, NSD2, NUP98, PHLPP2, PIK3C2B, PIK3R2, PIK3R3, PLCG2, PPP6C, PRKAR1A, PSMB2, PTCH1, PTPN14, RAD21, RAD51B, REST, ROBO1, RUNX1, SF3B2, SHOC2, SMAD3, SMARCA4, SOS1, SOX17, SPEN, STAG1, STAT5B, SUFU, TCL1A, TNFRSF17, TP63, VAV1, WT1, ZFHX3
